Paper: PMC10991269
Source: Rummagene, which extracts columns of genes from supplementary tables. Genes are given as human symbols even where the study used another organism, and not in the table's order.

Column: 41389_2024_513_MOESM1_ESM.pdf-2-BST2; 41389_2024_513_MOESM1_ESM.pdf-2-BST2_1
Genes (11): TNFRSF9, PROS1, NAMPT, LAIR1, VEGFA, IL1A, GRN, SELPLG, LCK, TNF, FASLG

Column: 41389_2024_513_MOESM1_ESM.pdf-3-SPP1; 41389_2024_513_MOESM1_ESM.pdf-3-SPP1_1
Genes (22): MIF, PTPRC, CD80, CD200, CD86, CD226, THY1, ALCAM, CD22, PECAM1, ICOS, CDH1, ENTPD1, CD48, CRYGC, CD52, F11R, CD6, PVR, CDH5, CHDH, SEMA3F

Column: 41389_2024_513_MOESM8_ESM.xlsx-Sheet1-Unnamed_7
Genes (28): SELPLG, CD52, CD200, CDH5, APP, CRYGC, CD80, ALCAM, CD86, CD226, CD48, THY1, F11R, ICOS, ENTPD1, IL1A, TNF, PTPRC, MIF, SPP1, GRN, SEMA3F, PECAM1, CDH1, CD6, CHDH, CD22, PVR

Column: 41389_2024_513_MOESM9_ESM.xlsx-Sheet1-Unnamed_7
Genes (29): GRN, CD86, VEGFA, APP, PTPRC, NAMPT, LCK, MIF, CD80, ALCAM, THY1, TNFRSF9, BST2, SPP1, FASLG, ICOS, ENTPD1, CD200, CD22, PROS1, CD48, CRYGC, SEMA3F, LAIR1, CD6, SELPLG, TNF, IL1A, F11R
